Paper: PMC13793951
Source: Rummagene, which extracts columns of genes from supplementary tables. Genes are given as human symbols even where the study used another organism, and not in the table's order.

Column: v1.xml-Table_3-Helicase
Genes (5): BLM, BRIP1, DDX5, RTEL1, WRN
